Source: Rummagene, which extracts columns of genes from supplementary tables. Genes are given as human symbols even where the study used another organism, and not in the table's order.

Genes (6): POU5F1, CBX2, SOX2, MED1, ABCF1, NANOG
Column: WJSC-13-416.nxml--Unnamed_1

Paper: PMC8176841
